Paper: PMC2711117
Gene lists read by software from the paper's tables and supplementary files (Rummagene). Names were converted to human gene symbols, whatever the organism studied; row order is not kept.

Column: 1471-2164-10-278-S12.xls-Sheet1-Unnamed_2
Caption: and human. Through such a conservative approach, 183 genes were recognized (see Additional file **12**)  Additional file 12Genes associated with CNE that were conserved among human, medaka and zebrafish genomes  Click here for file
Genes (163): EBF3, ACSF2, TTYH3, HOXC13, HOXC5, ATG4C, PRKG2, EMX2, CHAT, DFFA, POU4F2, EFCAB7, GAPVD1, HOXB3, PLEKHA7, GNA12, HOXB4, HNF4G, RASGEF1B, PAQR3, OTP, SP8, IMMP1L, PGD, UNCX, EVX1, LYSMD4, ELP4, BMP3, MAPK8, RAB5A, SMAD1, VSTM4, MMAA, COPB1, HOXA3, HOXB13, ARHGAP22, PEX2, USP1, SLC25A32, PPFIA2, AK4, CNOT6L, SYT1, BARHL2, FOXP2, ABRAXAS1, HIBADH, PSMG3, MEF2A, HHIP, ACSS3, KCTD1, MYF5, UBE4B, MACC1, LSM6, INTS1, NR4A2, CTHRC1, SOX6, DENND10, FGF5, ZNF827, CDH2, HOXA1, NR3C2, RRAS2, RAVER2, ANGPTL2, SLC25A33, RARG, FOXD3, NKX6-1, ANGPTL3, LMX1B, TMEM9B, BMP2K, ZBTB34, HMGCL, CLSTN1, ANTXR2, CBX5, IFRD1, MRPS18C, FAM204A, OSBPL3, ANXA3, DRGX, MYF6, EDNRA, NUCB2, ZFPM2, KCNJ3, CACHD1, NMNAT1, LEPR, EFHB, KIAA1549L, HOXA11, PAX1, GPAT3, PRDM8, CERT1, JAZF1, NFE2L3, GALE, UBE2Z, NUDT1, PHOX2B, FOXA2, LIN7A, LFNG, PAX6, PGM1, AQP4, PBX3, CSAD, KLF12, COPZ1, PIK3CD, HELQ, RCN1, NKX2-2, HOXB2, CASZ1, DOCK7, HOXB5, MRPL1, FRAS1, TARDBP, SRM, DENND2B, PPP1R12A, STK33, PEX14, LZIC, NR2F2, HOXB6, CENPS, RALGAPA2, MAFK, TMEM168, CLIC4, HOXC12, CYP2R1, SLC61A1, COL1A1, HOXA13, GPR85, ZFAND2A, PRDX3, HPSE, HOXC11, WDR41, KIF1B, PRMT9, HOXB9, ARHGAP10, ZC2HC1A, PSMA8, ALG6

Column: 1471-2164-10-278-S12.xls-Sheet1-Unnamed_3
Genes (160): HOXB5, EDNRA, HOXB9, ACSS3, HHIP, ZFPM2, WDR41, MRPL1, GNA12, HOXC12, PEX2, ANGPTL3, STK33, GPR85, HOXC5, UNCX, NFE2L3, ATG4C, HNF4G, PAQR3, PARG, HOXA3, CYP2R1, HMGCL, KIAA1549L, PSMG3, DACH1, CSAD, TMEM184A, UBE2Z, PRKG2, GALE, OSBPL3, KIF1B, SLC25A32, MMAA, OTP, HOXC13, PEX14, CDH2, CACHD1, CLSTN1, PGD, RALGAPA2, ANGPTL2, MYF5, ZFAND2A, ABRAXAS1, HOXA1, HOXB13, CHAT, NMNAT1, CERT1, COL1A1, DOCK7, JAZF1, HOXC11, ALG6, RAB5A, EFHB, PSMA8, MEF2A, EVX1, ANXA3, IFRD1, NKX6-1, LEPR, NUDT1, AK4, PBX3, NR2F2, NR3C2, NKX2-2, DFFA, LSM6, LMX1B, ZBTB34, EMX2, NUCB2, FAM204A, SLC61A1, HOXB3, ANTXR2, GAPVD1, LIN7A, HOXB2, INTS1, SOX6, COPZ1, ELP4, MYF6, ZC2HC1A, PPFIA2, PAX6, CBX5, SRM, CASZ1, CTHRC1, LYSMD4, RRAS2, SYT1, POU4F2, CORT, PAX1, LZIC, MAPK8, KCTD1, PRDX3, BMP3, PHOX2B, SLC25A33, ARHGAP10, RAVER2, KLF12, IMMP1L, ACSF2, FOXD3, HOXB6, FOXP2, RCN1, PIK3CD, USP1, FRAS1, TTYH3, HIBADH, ZNF827, CNOT6L, BARHL2, DENND2B, DRGX, SP8, MAFK, EBF3, TMEM168, HOXB4, MRPS18C, PPP1R12A, ARHGAP22, BMP2K, HPSE, TARDBP, KCNJ3, PGM1, PRDM8, FGF5, FOXA2, HOXA13, SMAD1, RASGEF1B, RARG, LFNG, PLEKHA7, UBE4B, COPB1, NR4A2, VSTM4, TMEM9B, CLIC4, HOXA11, AQP4
